Gene lists read by software from the paper's tables and supplementary files (Rummagene). Names were converted to human gene symbols, whatever the organism studied; row order is not kept.

Genes (9): FUT6 GALNT1 GALNT6 IL10 IL6 MUC2 OGT ST3GAL1 ST6GALNAC3
Column: main.nxml--Gene
Caption: reference gene. The primer sequences for the target genes and β-actin are listed in **Table 2**  Primers used for quantitative real-time PCRMUC2sIgAIL-6IL-10IFN-γIL-1βGALNT1GALNT6OGTST3GAL1ST6GALNAC3FUT6β-actin

Paper: PMC8517201
